Source: Rummagene, which extracts columns of genes from supplementary tables. Genes are given as human symbols even where the study used another organism, and not in the table's order.

Genes (11): HSPB8 SUPT20H C4A C6 F9 F8 H1-0 MAMLD1 F7 C3 AKAP5
Column: SC-OLF-D6SC06590B-s001.pdf-65-P2

Paper: PMC13682216
